Source: Rummagene, which extracts columns of genes from supplementary tables. Genes are given as human symbols even where the study used another organism, and not in the table's order.

Genes (7): ATXN1, ATXN3, ATXN7, CACNA1A, CACNA1G, NOP56, PRKCG
Column: 12015_2021_Article_10184.nxml--Disease
Caption: Most studies so far have differentiated SCA patient-derived hiPSCs to the neural lineage (Fig. **1**)  Disease pathology in SCA patient-derived cellsCell typePolyQ SCAsSCA1SCA2SCA2/3SCA3SCA6SCA7Intronic repeat expansion SCAsSCA36Conventional mutation SCAsSCA14SCA42

Paper: PMC8930896
